Paper: PMC13664197
Gene lists read by software from the paper's tables and supplementary files (Rummagene). Names were converted to human gene symbols, whatever the organism studied; row order is not kept.

Column: v1.xml-Table_A1-Gene; v1.xml-Table_A2-Antibodies
Genes (13): AHR CYP1A1 CYP7A1 CYP8B1 FABP1 GAPDH IL10 IL6 NLRP3 NR0B2 NR1H4 TJP1 TLR4
